Source: Rummagene, which extracts columns of genes from supplementary tables. Genes are given as human symbols even where the study used another organism, and not in the table's order.

Genes (18): AKAP12, ANKRA2, BARD1, CARD11, DBNL, GPATCH8, GTF3C2, HIF1A, IRS2, MGA, MYBBP1A, PIM1, PPP1R12A, PRDM2, RBM26, SRRM1, SRRM2, TCF7L1
Column: nihpp-2023.02.08.527552v3.nxml--Gene
Caption: contain an overrepresentation of leucine[35] (Fig. 2C). Recurringly presented A3/A11 phosphopeptides are summarized in **Table 1**  Summary of selected phosphopeptides from the expanded dataset presented by HLA-A3 and/or HLA-A11IRS2MGARBM26ANKRA2SRRM1DBNLAKAP12GTF3C2CARD11BARD1SRRM2MYBBP1AGPATCH8TCF7L1HIF1APRDM2PIM1PPP1R12A

Paper: PMC9934604
